Paper: PMC12657228
Source: Rummagene, which extracts columns of genes from supplementary tables. Genes are given as human symbols even where the study used another organism, and not in the table's order.

Column: 41388_2025_3622_MOESM1_ESM.pdf-6-Gene
Genes (8): FST, FSTL3, GDF11, HPRT1, INHBA, INHBB, MSTN, RACK1
